Source: Rummagene, which extracts columns of genes from supplementary tables. Genes are given as human symbols even where the study used another organism, and not in the table's order.

Genes (8): ATM, BRCA1, ERCC1, MGMT, MLH1, NEIL1, RAD23B, XPC
Column: srep04186.nxml--Gene
Caption: NSCLC varies markedly between studies; ATM (0–47%), BRCA1 (4–30%), MGMT (8–50%) and MLH1 (0–68%) (**Table 1**)  Methylation of DNA repair genes in NSCLC reported in the literatureATMBRCA1MGMTMLH1XPCERCC1NEIL1RAD23B

Paper: PMC3935198
